Paper: PMC8489662
Gene lists read by software from the paper's tables and supplementary files (Rummagene). Names were converted to human gene symbols, whatever the organism studied; row order is not kept.

Column: Table_3.XLSX-2016-Subpopulation; Table_3.XLSX-2017-Subpopulation; Table_3.XLSX-2018-Subpopulation; Table_1.DOCX-0-SP; fpls-12-735192.nxml--Unnamed_0
Caption: A summary of the genetic variation is shown in Table 2, **Supplementary Table 3**  Boxplots and summary statistics for the analyzed traits. Coefficients of variation for agronomic traits among the 3 years are included  Click here for additional data file
Genes (6): SP5, SP1, SP6, SP3, SP2, SP4
